Paper: PMC8236234
Source: Rummagene, which extracts columns of genes from supplementary tables. Genes are given as human symbols even where the study used another organism, and not in the table's order.

Column: peerj-09-11677-s002.xlsx-Sheet1-Taxon
Caption: of the ortholog matches. The SOCS gene sequences and accession numbers are shown in **Table S2**  SOCS genes sequences information in reptiles  Click here for additional data file
Genes (8): CISH, SOCS1, SOCS2, SOCS3, SOCS4, SOCS5, SOCS6, SOCS7
